Source: Rummagene, which extracts columns of genes from supplementary tables. Genes are given as human symbols even where the study used another organism, and not in the table's order.

Genes (8): TLR10 TLR6 TLR5 TLR9 TLR2 TLR1 TLR4 TLR3
Column: JBB2012-596870.nxml--TLR
Caption: noninfectiousinflammatory response. The PAMPs and DAMPs identified for each TLR member are listed in **Table 1**  Toll-like receptors and their corresponding ligandsTLR1TLR2 (dimerizationwith TLR1or 6)TLR3TLR4TLR5TLR6TLR7/8TLR9TLR10TLR11

Paper: PMC3495264
